Paper: PMC10549989
Gene lists read by software from the paper's tables and supplementary files (Rummagene). Names were converted to human gene symbols, whatever the organism studied; row order is not kept.

Column: Table1.XLSX-Polypill_details-Gene_Variants_involved
Caption: Click here for additional data file
Genes (144): STN1 HTR7 GP1BA UGT1A9 CYP3A4 DRD3 HSD3B1 NOS3 ACE GALNT2 PTGS1 PPARA FTO FCER1G CYP2C19 ITGB3 MTTP MTHFR KIF6 KCNJ1 SLCO1B1 PLA2G4A YEATS4 HMGCS2 CYP2C9 CYBA CYP3A7 RYR3 LPA SLC22A12 PLEKHH2 PLCE1 LRRC15 F3 APOE PROX1 TXNDC11 ALDH1A2 CSK GRK4 DPYS LIPC HTR3B TBXA2R CETP AGTR1 F2R RRP1B ADRB1 DOT1L PCSK9 CLMN PPARG SNX9 ABCC2 OR10P1 ITGA2 EFR3A CDH13 LEPR CDH15 AGT GPR83 PNPT1 NR1H3 AGAP3 GNB3 PDE3A TCF7L2 RYR2 P2RY12 GP6 CYP7A1 ABCA1 PRKCA LTC4S PRKCB ADRB2 VASP MYLIP RHOA REN IL1B ADO CYP4F2 CYP3A5 ABCG2 STK39 APOA5 FDPS SCARB1 MMP3 NR3C2 ACY3 PRKAG2 XIRP2 WNK1 P2RY1 GPX1 ERCC6L2 EDN1 SCNN1G PTGER2 BEST3 B4GALT2 PCGF3 PLCG1 PON1 HMGCR UGT1A3 SLC25A31 ADRA2A PTGS2 POR PAH SCAP TTC6 TBX2 MYOM2 ECHS1 VEGFA ABCG8 TNF SLC4A1 NUCB2 WDR24 CAMK1D BDKRB2 F13A1 CACNA1C ADD1 NEDD4L CES1 IRS1 ADRA2C ZMAT4 CYP2D6 ABCB1 TNFRSF11A NELL1 GRK5 COQ2 PEAR1 ZDHHC3
